Paper: PMC12330160 (part 4 of 10)
Source: Rummagene, which extracts columns of genes from supplementary tables. Genes are given as human symbols even where the study used another organism, and not in the table's order.

Column: 12967_2025_6908_MOESM3_ESM.xlsx-DEGs_BRCA-Unnamed_10
Genes (2456): SLC8A2, AMELX, KCNF1, PPP4R3C, GMCL2, MCIDAS, RAET1L, HTR4, F12, DNASE1L2, CCL11, LEF1, POU4F3, SOX11, MYOM2, TPPP2, HS3ST4, LIMS2, NMUR1, PDLIM3, OR56A1, CLDN5, MAPK15, PRC1, CRISP3, CCR4, ARNT2, HORMAD1, LCE5A, OR56A3, TAF11L11, PLPP4, SALL3, C2CD4B, C6, OLIG2, ECRG4, TFF3, NT5C1A, PLAAT5, FBN2, IDI2, SCN5A, RTL1, TNFRSF9, LY6H, MROH9, BMPR1B, PKDCC, CYP2F1, PNMA5, TEX48, TFF1, GLP2R, TUBB4A, PENK, RIPPLY2, MYLK2, ADAD1, COXFA4L3, CRACD, ASB4, POLQ, H2BC10, CALHM1, CABP1, SSX3, CCKBR, MYMX, BMP3, ZNF723, ASB15, KHDRBS2, ASPM, ZNF730, ENPP7, H3C8, DKK1, SPIC, KLHL29, ADCYAP1R1, MYOG, PCSK1N, CA3, PPARG, GRIN2B, SLC5A12, FOS, MINAR2, RAD51, MAGEC2, FADS6, SMIM45, LDHD, OR9A2, LINGO1, RELN, H3Y1, CBLN2, TEX13C, RALYL, CA5A, TMPRSS4, S100A9, AKR7A3, FDCSP, DCD, HOXC10, POLE2, ENTPD8, ARHGAP20, MEOX2, OLFM3, FN1, CENPW, USP26, ACVR1C, MOGAT1, USH1G, TPSG1, RPL3L, SLC22A24, LCE2B, SHISA9, SULT4A1, PNLIP, CACNG4, PYDC1, CSAG3, CEND1, MYH11, EPAS1, MYADML2, MYOCD, MMP1, UBD, DENND2A, SI, KCNK9, OR8A1, FAM162B, LCE6A, MAGEA11, TMEM178A, OTX1, GNG13, AKR1C2, CFAP45, OASL, CES5A, DPT, ZPLD1, SERTM1, MAGEB1, ARHGEF39, IGFL2, PRAC1, JAKMIP1, APOBEC2, ASB10, GHR, ATAD2, RAB26, SELL, GBP5, TLX3, H1-4, PRDM12, RTBDN, SLC1A1, GLDC, CD80, DNAJC12, BIRC5, FGF3, SPMIP8, DEPP1, NBPF4, C2CD4A, KRTAP1-3, TMEM100, XIRP2, IDO2, JPT1, EDDM3B, PDE11A, FAM149A, MASP1, CFAP99, CSAG2, C4orf51, CFAP65, ABCA10, SPX, MAST1, NXNL1, SLITRK1, KIFC1, HAGHL, HCRTR1, FHL5, SLC44A4, CIMIP1, APOBEC4, GAD1, RAD54L, TMEM132E, KCNIP2, PADI1, CASP14, ETV7, GABBR2, ENKUR, KIT, SEZ6L, CCNE2, SALL4, TRIM67, DYDC1, CLEC6A, SLC17A3, HEPHL1, CDKN2A, ILDR2, SPINK4, LYVE1, SYT5, TMEM229A, COL20A1, RNF186, CST6, PERCC1, H3C14, CXCR5, FSD2, HAS1, PPP2R2C, CALHM6, SAMD5, CFAP97D2, KRT6C, HSPB6, SAMD11, SBK1, PRMT8, CALB2, CLDN8, MFAP2, PCDH10, PLIN4, ADRB2, KLF15, ERICH4, PCK1, HRG, ORC6, NRG2, LEPR, TIGD3, NETO1, C14orf180, FOXE3, RNF113B, CAPNS2, KRT34, C11orf86, AMH, LIX1, CEBPA, KIF4A, PLA2G2F, IGSF9, MYL3, ATP2A1, CCDC60, CNMD, LORICRIN, CNGA3, NSG1, EDN3, SIK2, COL6A6, RFPL2, ALX3, CCDC69, NNAT, GNAL, DSC1, GLRA2, FER1L6, GSTA2, NPW, CAMP, CFB, ERVV-1, NOTUM, SRRM4, H4C3, NIPAL4, H2AC14, ACTC1, XRCC2, CYP1A2, ZMYND10, EGR1, ULBP1, TROAP, SYPL2, TMEM215, CDH20, PIK3C2G, TMSB15A, CA10, MAMDC2, GAL3ST2, TDO2, ADAM33, SLC45A2, MYL2, INS, TTC16, ODAM, H2BC5, ALDH1L1, GABRA3, PAK3, RUMY2, CDC6, ALPP, SPRR2F, CCDC8, GHRH, GLYAT, DOCK11, DTL, PAPPA2, KIF26B, SCTR, ZIC2, GATA4, AURKA, GPLD1, MAB21L4, ACP7, LYPD4, GABRD, OR8D1, SPO11, CGA, ANKRD22, SGCZ, EZHIP, UGT1A1, COL6A5, CTHRC1, SMCO1, SYNM, STAB2, IAPP, IL36G, SYSRN, KCNV1, SMYD1, CAMK2A, SLC1A6, ADAMTS1, CLDND2, CFHR5, PLEKHD1, RUNDC3A, PPP1R1C, GRIA4, PPP1R1A, CLEC5A, HHIPL2, TPH1, RIMS2, LTA, KCNB1, KRT78, SLC16A6, DEFB123, GLYATL3, ZIC3, ERMN, TGFBR2, MYZAP, EHD2, FNDC5, GARIN6, ACTA1, BLM, SPZ1, F13B, CETP, ARMC3, SEMA3G, KRTAP9-4, TACR1, CYP2A13, SERPINA12, ASB5, CCDC187, GYS2, TRARG1, TEX101, UBE2T, CDK5R2, TNNT3, PRR27, KRTAP5-7, RERGL, ADGRF4, SFRP1, TNS1, DLX6, FXYD1, CRISP1, CEACAM6, PPP1R3A, AGPAT2, HRC, ASIC5, VWF, CCK, MND1, GABRG1, CYP2B6, SOHLH1, KRT77, TMC3, SDR9C7, CNIH2, CCL24, MYLK, KCNJ3, PFKFB3, ACTL6B, HOXB13, CST4, TRPM5, FRG2B, TNFSF4, CRYBA4, CAPN11, CDH12, GABRR3, NEK2, MAGEA1, MYL11, LCE2D, STIL, KIAA0319, CCN4, PDE1C, KCNC1, CSTL1, MUC2, SCN2B, BARX1, PRKCG, SPACA4, FOXH1, CKAP2L, SORBS1, H4C12, LKAAEAR1, ABCA6, OTX2, ELAVL2, CXCL2, BEX1, SERPINA2, TMEFF2, UNC93A, SLC17A7, PYCR1, OLIG1, INHBA, SBSN, INSM1, NKX3-2, FOXG1, HTR3B, ZFP42, LDLRAD2, MAGEA12, TTR, TRIM10, DPYSL5, CPA6, MAGEB17, SPRR2D, KNL1, EBF3, MYBPC2, CST9L, ASB11, CABP7, KRT75, SPHKAP, RASD1, GHRHR, TMEM132C, CALHM3, ATP2B3, FOXM1, SPANXA1, HAS3, NR4A1, OPN4, MRAP, SPP1, DNASE1L3, RYR1, GDAP1L1, H1-5, CFC1, CLPSL1, CHST6, LHCGR, AICDA, CDC25C, ANKRD34B, NDST4, POU4F1, GOLGA8M, SLC23A1, WFDC13, ZNF280A, NWD2, TP63, SLC22A12, MAGEA3, PCOLCE2, GADL1, UGT2B28, KCNA7, CSAG1, CNTNAP3B, SYT9, TMEM132D, OR8K3, GPAM, ALDOC, PTN, BMP2, SRPX, MTARC1, FBP2, PITX3, GPR146, ZBBX, SNTG1, ABCA9, KCNE1, C6orf15, ABCA8, UGT2B17, SLC25A34, C19orf81, SLCO1A2, SLC2A4, TRIM71, TBX15, GNGT1, PKIB, DAZL, TLX2, MME, PPDPFL, PCSK1, CAVIN2, OR2B6, H3C13, RGS7, MC5R, MKRN3, KRT85, HJV, SCARA5, SACK1E, LHX2, TNS2, HHLA1, ADH4, CCDC63, PAX2, MT1H, ATF3, SGCA, ACTN3, GATA5, MAT1A, OR10J1, ZBP1, TEX55, PLG, MYRFL, PKD1L2, HES7, HIF3A, NPIPA7, FOXP3, IL36RN, SLC5A8, DNAI2, TGFBR3L, KISS1, DDR2, RHCG, ANKRD66, CLDN25, KLHL30, NR5A1, EXOC1L, EPN3, S100P, BEND2, LUZP4, CCDC141, RAD54B, ADAMDEC1, ALDH1A1, ANGPTL5, SHH, TNNI3, IRX6, PEAR1, MUC21, EGR3, H2AC11, LCN6, FHL1, GFAP, FAM9C, CDH2, UCMA, P4HA3, IFNB1, FABP4, ODAPH, C6orf118, H2BC26, SAXO5, H2AC4, AMPD1, GABRG2, HOXD12, PRR19, ADAMTS19, PRR36, HTR3A, SLC8A3, AMY2A, KCNJ6, YIPF7, TCHHL1, E2F7, CCL14, AIM2, CLEC3A, BUB1B, NCAPH, GSTM5, NCCRP1, CLPS, SMTNL2, PRCD, HSD17B13, SLCO1B3, GDA, PGK2, OR5M11, LGALS9B, SHOX, ARTN, NME1, ACAN, FREM1, CLEC2A, ABCD2, SLC5A5, KCNJ16, VN1R5, TMTC1, FGFBP2, OR8G5, GPR22, LMOD2, VWC2L, LRRC2, PITX1, SERPINB10, PLPPR5, IFNL3, FABP6, H4C13, SORCS3, KLF2, TACC3, ONECUT1, UBE2C, CLDN9, PDX1, CLCN1, PRELP, SEC14L4, LAMP5, IRS4, CAVIN1, PDILT, GPC2, SPAG6, RRM2, GLDN, PGLYRP2, LSMEM2, ADGRG4, TRIM15, LRTM1, HCN4, EPYC, AQP7B, RS1, GPC3, SCGB1D4, AMER3, CCNE1, LGI4, IL17C, NEUROD2, HTR1A, SHCBP1, HTR1E, HDC, RUFY4, COL2A1, ALX4, TRPM1, H3C1, IGSF10, TEX35, SLIT1, CADPS, XKR7, MRAS, ZIC5, MARCHF11, TCEAL5, ATOH8, CAV3, FCRL4, FANCD2OS, SRL, VSTM2A, EBF1, DPP6, CALY, SYNE3, SKA1, CCDC178, ELSPBP1, CT45A1, KIF2C, CCDC73, CENPU, HMX3, TBL1Y, SCT, THRSP, KRTAP4-1, CIP2A, SLC25A48, ODF1, HSD11B1, TMEM88, CACHD1, RIIAD1, VTN, AMTN, IGFBP6, DPPA2, HES6, IL21, FANCA, CAPSL, IGFBPL1, ASB12, MYPN, TRIML2, SUN3, OR52E8, SQLE, PHYHIP, MYH2, CFAP141, IQGAP3, FCGR1A, VSIG1, EIF4E1B, MAB21L1, RACGAP1, HOXD13, SMIM32, SVOP, NGFR, DIO1, ST18, KCNJ10, PSAPL1, STAC2, CDHR4, CRYAB, BFSP2, PIF1, EFNA2, RUMY1, PANX3, ZNF695, NTMT2, KRT81, RIBC2, CENPI, ISL2, CDH7, ELAVL3, TACR3, KRT72, SEZ6, CXCL12, B3GALT1, CYP21A2, PAQR4, OSTN, AMZ1, ROBO3, H2BC6, GCG, DLX5, PRR11, HOXB1, IQSEC3, LHFPL4, OR1F1, PDYN, MAOA, GJA3, SFTPB, HOXC13, TK1, DMBX1, RAD21L1, FCAMR, UNC5D, PATE4, LGALS9C, KRT24, C10orf71, BRINP2, SLC7A13, FABP12, MOCS1, MEDAG, C5orf47, MAS1L, RNASEH2A, ANGPTL8, TMEM82, FGG, MAGEA6, ATP1A2, PSCA, SSTR5, FAM228A, DEPDC1B, ASCL1, H3C7, ASZ1, SCG2, HSD17B6, KLHL40, CSRNP1, NKAIN1, SLC14A2, NIPSNAP3B, NOS1, FUT7, MYH1, GMNC, CD300LG, AOC1, UNC80, KIAA0408, DMD, RGS6, GNG4, CCDC175, H3C2, ACSM5, NKX2-3, SEPTIN12, LCE3D, APOB, CBX2, MUC19, NUF2, TERT, TEX19, CSRNP3, BNIP5, PRKAR2B, TUBB8, ADRB3, HASPIN, S100G, H2BC9, CLVS2, BHMT2, WFDC11, ACKR5, FGA, RD3, SYNPO2, PNLIPRP1, LCE1A, PAX1, DTX1, SPC24, PIWIL1, IFNL4, ITLN1, CAV1, PKHD1L1, KRT1, CEP55, CCNB1, H2BC3, CDO1, C1orf141, PRDM13, DMGDH, WFDC10B, C1QTNF6, CNTNAP2, CDC45, H3C3, CFAP95, LRRC30, GDF9, FUT3, SIM2, CENPA, REG4, NMU, SMPX, KIRREL2, KLHL33, CHRND, NCAN, TRIM54, MYF6, NPHS1, PPP1R12B, DMBT1, RUMY4, TNFRSF18, TAF11L12, CCL21, SPRY2, WT1, COL11A2, DDIAS, FAM135B, KIF15, LTBP4, POTEC, HPSE2, CHP2, IL9R, ITIH1, CHEK1, OR7G2, SLC5A2, H3C10, GALR2, MELK, HSH2D, XIRP1, CELSR3, KCNK1, VEGFD, TPX2, LIN28B, WNT7A, ECT2, OR6C70, FSCB, HS3ST3A1, PRRG3, SYT4, LEMD1, TLX1, MATN2, RTKN2, CXCL10, SGK2, PCDH8, MYBL2, ENO3, HSPB7, RDH5, TRPA1, PRAME, ESCO2, DST, PRRT4, TIGIT, CACNG3, LRRC74B, ENAM, MSLN, CAPZA3, TCAP, NBPF6, CEACAM7, IL33, GRM8, RMI2, SCN1A, ITGA7, VGF, RCOR2, MAD2L1, DES, TUBB3, SCX, KPRP, H2AC16, NEUROG3, HTR2A, CPA2, WFDC10A, FOXJ1, MMP27, NPSR1, ZDHHC22, C10orf67, LRRC46, CTSE, NPY, IL17D, ARHGAP11A, PRB4, TAS1R3, MAGEB18, INMT, TSPAN1, PF4, TEX26, NYAP1, NEUROD4, HTR2C, FMO2, FGF21, GNAI1, MYT1L, TRPM3, SOD3, GABRA1, KCNJ18, IL27, VXN, ONECUT2, TEX15, ADH1A, C4orf54, DNAH11, FOXA3, C20orf144, SCGB1A1, NT5DC4, KCNV2, LYPD1, CPA1, ZFR2, BICDL1, NDRG2, TNMD, MYH7, PDK4, COL11A1, MYO18B, GPR17, MMP11, ASPA, KLHL35, POSTN, TYRP1, HMX2, SMIM33, CROCC2, SCN3B, HMGA2, ZAN, H2BC21, CALR3, HRH3, ANGPTL7, H1-2, ELFN2, POU5F1B, GPD1, CXorf66, BPIFA2, TBX20, KCNH1, ZNF722, PDE2A, ALAS2, HMCN2, GFY, DNAAF3, CCDC33, POTEJ, CFAP47, REG1A, SAMD14, CLDN11, OTOR, FAM180B, CST11, DNAAF6, H2AP, MDGA2, SPDYC, LIPF, CCNP, PGM5, OLR1, IFNL2, CHGA, DCAF12L1, ITM2A, CYP2A6, TGIF2LX, R3HDML, H4C8, FAT2, BPIFB6, MRLN, KIF14, OR14A16, CEMIP, FOXD1, ELOA2, HUS1B, PRAC2, SPANXB1, KLF17, C3orf80, CPB1, GPRIN1, IBSP, FLNC, SH2D5, BMP8A, FRG2C, DDX53, PXDNL, DPP10, SPATA31F3, FAM89A, P2RX6, CDCA3, PVALB, BARHL2, GFRAL, MYOZ2, FEZF1, RAMP1, SYT1, FAXDC2, C2orf78, SCRT1, ACOD1, H2AC25, FAM9A, NPAS4, SUPT20HL2, PDZD2, TRIM51, COX6C, KRT14, H2BC1, CIMIP5, E2F8, SLC6A5, TESMIN, TYR, CDC20, FTHL17, MAP3K19, UPK2, KRT38, FITM1, RRAD, HOXB9, LYZL1, KIF4B, AXDND1, AADAC, GTSE1, MMP26, CALML5, E2F1, SERPINB7, SLC15A1, SLITRK6, C1QTNF7, CADM3, INHA, CD34, OR51Q1, CAV2, FANCI, SPATA31C1, CYSRT1, RNF224, SSTR2, C1orf167, ADGB, AGR3, STARD10, ZIC4, MIOX, TEKT1, H2BC13, ECM2, XAGE2, CIDEC, CA4, UTS2, TG, LMNTD1, FGF6, TNNI1, SCN4B, LIN28A, IDO1, METRN, ALDH1A2, SVEP1, SCUBE3, MYOT, ANGPTL1, CAPN13, SLC35D3, PMAIP1, TUBA4B, CHRDL1, POTEI, OR10A3, GTSF1L, OTP, H2BC17, MYOM3, MUC1, CHRNA4, F7, CFAP119, MINDY4B, PAQR9, TBR1, RLBP1, SPATA17, EMX1, RHOF, TNR, ITIH2, GRIN2D, PRRT3, EBF2, TMEM252, TAGLN3, GJB2, IGFALS, CAMK2N2, ICOS, ITPRIPL1, CMA1, APOBEC3B, CWH43, TGFBR3, DEFB126, OR52E6, BUB1, SPRR1B, NRG1, ODAD3, H1-6, PGLYRP3, ANLN, GCM1, PPM1E, CELF3, CIDEA, ROBO2, IGF2BP1, OR2K2, CTXN1, SPATA31C2, CSRP3, DEFB4A, H2BC11, CDCA5, ACSL1, SDS, NPNT, SOX2, DRC7, S100A2, IFNL1, PRB1, RLN2, ANKRD40CL, SLC30A8, PGA5, SYNDIG1, GINS4, SRD5A2, NKAPL, RIMS4, TBX10, H4C2, EPHB1, AKR1C3, TEKT5, FCRLB, TTBK1, SPOCD1, KLHL41, H4C14, OGN, CRYBG2, PPIAP60, ZAR1L, VMO1, PDE3B, LPO, PRSS48, ART3, POC1A, CD248, KY, PAFAH1B3, PAX6, KCNA6, LCE1E, AMER2, NANOGNB, CCDC78, MS4A8, CSF3, MAGEA4, GOLGA8G, LRRTM3, RSPO3, CST1, GPBAR1, NR4A3, KISS1R, GAGE1, TPRN, CKM, TMOD1, NRN1, TRH, H2AC20, ARHGEF15, KLK4, SACK1D, KIR2DL4, TDRD10, PRB3, PROKR2, OPRD1, PIGR, ZPBP2, ANGPTL4, AGXT2, FSTL5, TFR2, BCAS1, PAGE2, FSTL4, LMNB1, RBMXL2, KLHDC7B, SYNGR4, CTNNA2, RHOXF1, SLC36A2, SMKR1, SLC38A8, ZG16, DHRS7C, KRTAP13-4, CENPM, SNTN, SNCG, SYNGR3, CHRNG, MAGEB16, NEUROD1, GPR19, NKAIN4, ADH1B, FGF2, SLC7A14, GPRASP1, RNF150, LIFR, CKS2, IL21R, CDKN3, ART1, TINAGL1, GDF15, ATP1B4, COX7B2, XPNPEP2, LRG1, IL9, KNG1, MISP, SMR3B, CACNA1B, CREG2, ZNF716, PDCL2, KMO, H2BC18, CFAP276, GP2, UHRF1, C1orf185, HPX, MMD, KRT33B, TEX14, NELL2, RSPH1, CIT, MEX3A, KRT26, TPD52, KCNG3, TCL1B, H2BC8, RPE65, GPR158, CLPSL2, DIAPH3, UPK1A, ADM2, ERVV-2, SERPINB3, MMP13, KRTAP3-3, MTURN, CDH23, ADAMTS14, GABRA5, CITED1, FFAR3, CCL28, TIMP4, VIT, RSPO2, GBX2, KLF1, ADAM8, GDPD2, BRSK2, CCM2L, NEB, BTG4, HOXA5, TP53AIP1, IL17REL, CHL1, KCNA4, ZFP36, KPNA2, H1-3, CCNB2, HMGB3, KLHL1, H4C1, CX3CL1, SLC24A2, FAM163B, FGF5, MAGEB10, HGFAC, CARD18, MATN3, SRMS, E2F2, SLC22A3, ZP4, SERPINC1, CLDN6, KPLCE, SUSD3, IGBP1C, OVCH2, PRTN3, NKX2-5, IL20, LCN10, PLCXD3, OTC, KCTD8, GTSF1, SGCG, TEDC2, MT1M, OR51M1, H2AC8, PRB2, PCSK2, DCAF8L1, DCDC1, COL17A1, AKR1C1, LCE2C, LILRB5, MCAM, IGF1, EFCAB3, BPIFB1, CHRNB3, CIB3, MRGPRX2, SHISA7, NDC80, PAMR1, ACRV1, CENPK, NDP, TYRO3, SSX1, NAT1, HCAR2, CIBAR2, MAGEA10, PHF21B, VSTM2L, SMIM22, HS3ST6, LEP, FOSB, CLCA4, KRTAP21-2, PREX2, DUSP1, PBK, IL6, VCX, MYOC, CATSPERQ, SLC7A5, SPATC1, METTL21C, GINS1, CXCL9, FAM111B, PAGE2B, OR10G2, SPPL2C, ABRA, MALRD1, GINS2, SCN3A, SLC6A4, RET, KRT36, MARCHF4, G0S2, CCL17, MCHR2, HCRTR2, FIBCD1, LCE1C, KRT31, UNC13A, RBP4, DNAH8, CNGA2, PRLH, DCAF4L2, PER1, ERLN, GGTA1, MFAP4, ENTHD1, TNNI2, WDR86, RHPN1, NELL1, GRM4, H2AC17, A2ML1, CLDN19, MC2R, RNASE7, LMOD1, CRB2, COL9A1, DMRT2, NXPH4, KREMEN2, KIF23, SAA1, CCNA2, APCDD1, PYY, CPNE9, H4C11, COX6A2, SPIB, H2AC21, TAS2R38, SLURP1, SPMIP5, CNTFR, FRG2, SBK3, OTOG, PRRT1B, HOXB5, ACSM2B, SEL1L2, CKMT1A, KLK12, NR3C2, PROZ, DNA2, C1QTNF1, SLC29A4, CIMAP1C, JPH3, GSN, PPP1R14A, C7orf33, EDDM3A, WFDC5, WDR72, OR13J1, NTNG1, ORM2, SHE, GNAT3, ANKRD30B, FOXD4L1, BSND, NUAK2, MGARP, PROC, EPHA8, MCM10, IL24, ACACB, IGFL3, CT55, SP7, PRR15, LVRN, TSACC, SACK1A, OR2L13, AKAP12, PADI3, AOC2, CENPF, PAH, RDM1, ANGPT1, CLSPN, LRRC15, SLC34A1, OR8G3, BRIP1, C20orf204, TPH2, STON1-GTF2A1L, TNNC2, MMP3, CHAT, SMC1B, SLC34A3, CHST9, URAD, ESPL1, IGF2BP3, AQP1, TLCD1, PGLYRP4, JPH2, KCNA2, COMP, MLC1, SLC7A11, CFHR4, RECQL4, FGF1, RXRG, AADACL4, SLC12A5, KRTAP5-11, DGAT2L6, TMEM255A, TNNC1, CDCA2, TRDN, PNMT, EGR2, KCNE4, RYR3, ANKRD29, SLC17A1, NR2E1, CDHR2, KRT20, GRIA2, HOXA2, PLK1, PNPLA1, AIPL1, SYT13, TCF21, CSMD3, ORM1, SLC16A7, H2BC12, MUC5AC, AWAT1, REG1B, CCDC198, AARD, MUC13, KRT3, LIPE, GAGE12J, KASH5, SLC17A8, GALNT15, IGSF23, H2BC15, PRSS1, SOX3, IGFBP1, HOXC12, STH, ALPK3, OR10A6, STK31, LRRC31, KLF4, MLIP, SYN1, BTNL9, OR2B2, TMEM37, SLC18A1, MOG, TRIM43, CEACAM16, CELA1, AQP7, CRHBP, UGT2A3, ULBP2, UNC5A, MEOX1, DISP3, PTTG1, FBXO40, MAGEB2, STYXL2, UGT2B10, CBLIF, KCNG1, PARD6B, SPATA16, TLCD3B, PSG11, SYNPR, DEFB132, KRT35, CCDC185, TRIP13, MAEL, PAX7, ENPP2, TMEM270, PNLIPRP2, CCKAR, COX7A1, RETNLB, CYP4F2, SPEF1, OR52E5, KCNJ4, GSTA3, GYG2, MAGEA8, H3C12, CHRNA9, PPP1R27, NEFL, STARD9, ACSM2A, PACSIN1, LRTM2, GHSR, PLAC1, MMRN2, ANKRD2, LRRC38, SNAP25, GALNTL5, MAGEB6, PNCK, HBA1, BPIFA3, DUSP29, EPPIN-WFDC6, VIL1, KCNH2, HJURP, RHO, TUBA3C, CFAP107, ERCC6L, KIR3DL3, APOBEC1, CFD, TMEM171, TRIM49B, OIP5, CD209, IFNG, HOXA4, TSPAN7, KRTAP3-1, AKAP19, LAMP3, MARCHF10, ISG15, ZBTB16, RAD51AP1, DLL3, SPSB3, IGLL1, NKX6-1, LRRC3B, CCL7, PID1, ZNF804B, HS6ST3, STXBP5L, CLRN1, BMX, OR52E4, SMTNL1, LGSN, USHBP1, RGS4, HOXC11, ATP1A3, GSG1L, GFRA2, EDN2, OR10G7, SPC25, APOA2, CYP2W1, KRTAP5-10, S100A8, KIF18B, PYGM, MMP10, TSLP, C12orf42, SLCO1B3-SLCO1B7, VAX1, OXTR, GDF10, CILP2, PAGE5, NPTX2, SYNPO, KLK13, CST9, CEACAM5, CT45A5, TNXB, MS4A6E, CA9, LRRIQ4, ALKAL1, SYT10, B4GALNT2, CHRNA6, ADAMTS5, CYP1A1, UCN3, PRDM14, ZIC1, KLHL13, TMEM92, OBP2A, MLXIPL, KIF20A, CENPE, CCDC83, TMOD4, MGLL, H4C15, BPIFA1, UBE2S, OR5T2, HMSD, ZBED2, SPTB, GLYATL1, PI16, GALR1, DMP1, CORIN, CDC20B, DCAF5, AKAIN1, GCGR, LRRC73, ASPN, CATSPER1, HBB, DYNAP, PRSS2, NAT2, HHATL, LRRC53, GPR141, RBFOX1, NPY2R, NEU4, VCX3A, POTEH, ISM1, ISX, AHSG, MRGPRF, SLIT3, COL22A1, ITPKA, NAALAD2, CRYBA2, ROS1, ACTG2, B3GNT4, CLEC3B, C1orf105, DQX1, STRA8, ACTL8, LY6L, CLMP, EBLN1, CARTPT, TREML4, UMODL1, KRT2, MMP9, KCNK15, NSG2, PLIN1, CNTN5, SMIM23, CSMD2, HSPB3, PRODH2, CT83, PFKFB1, MKI67, CCL20, CDC25A, CRNN, FEZF2, INSL4, CSH2, RBP2, KRT6A, ANK2, CRCT1, KRT73, PCLAF, SYCE3, CAPS, RHBG, SMIM10L2A, TINCR, NUPR2, ANKRD53, FGFR3, ADGRD2, GAGE2A, SCRG1, CPLX2, PTPRN, ASIC2, CCDC3, SPACA7, FAM107A, MAGEC1, SGO1, MYBL1, CPED1, RASL11B, PLXNA4, LYZL2, ESM1, PSG9, SAA2, LENEP, PLAC9, FAM110D, SLC19A3, SERPINB4, CSN2, MYT1, CPNE7, TUBA3E, AURKB, KLF14, ENTREP1, CDT1, MTCL3, SOCS3, P2RY4, RUMY3, CDCA8, C11orf97, CAPN9, GARIN1B, S100A14, FMR1NB, WDR38, AKAP14, CHGB, SKA3, MNX1, MYOM1, MYOZ1, MAGEB4, FGB, STRIT1, SOX10, DYDC2, CES1, PLA2G3, HAO1, EZH2, HCAR3, CAMKV, PHGR1, SPINK6, H2AC12, LCE1B, TMEM72, IFITM5, IFI6, ITLN2, SCN2A, C12orf56, CDK1, S100A7, CLEC19A, DNAH14, SEMG2, CST2, TRPC7, DCAF8L2, IVL, HTN1, HAPLN1, PRM1, RTP3, LPL, CD177, SIRPG, UGT2B4, AOX1, RNFT2, EPO, SOX17, CKMT2, KIF18A, CHRNB4, CCR8, OR10AC1, WFDC6, NPBWR1, NTSR1, TRPM8, CERKL, SHISA8, DMRT1, GNG3, MGAT4D, H1-1, ACADL, TMPRSS6, CATIP, OR6K3, IL12B, ARL14, SLC5A7, KPNA7, CYP26B1, ZWINT, H4C5, EPB42, ROPN1L, TMEM244, KIF24, FRMD1, DEGS2, RIPPLY3, C1QTNF9, EME1, MYO3B, H2AC13, CDH18, CXCL11, MSMB, PRAMEF12, CD1A, PBOV1, SH2D6, DEPDC1, TCF15, GABRQ, SPTSSB, CACNA1S, PSORS1C2, COL9A3, AGR2, TMEM145, SMCO2, GIP, FOXD3, BCL2A1, TUBA3D, P2RY12, CCDC196, FXYD2, HMMR, SBK2, MAB21L2, DOK7, PIMREG, LHX5, FSIP1, GAL, SCN4A, GPR26, LHX9, APOA1, AADACL3, TRIM59, MUC5B, IL4I1, KCNMB1, TMEM207, CXCL17, CNN1, H2BC7, NLRP7, CDKN1C, DSPP, KIF11, SPATA31A1, SCN9A, PRSS33, HBA2, EXO1, AGBL1, TSHZ2, H2BC4, DCT, INSYN2A, CCDC172, RGSL1, LDB3, SLC17A4, CDC7, P2RX2, NKX2-2, HTR1D, CFAP20DC, RHBDL1, PNMA8C, APLP1, RBP7, C10orf90, SLC7A10, RXFP1, VGLL2, SH3GL2, NAA11, POU5F2, ALDH2, H3C11, TOP2A, DLX4, OSR1, KRT37, NPFFR2, CBS, TWIST2, CBY2, SPAG5, H2BC14, RSPO1, GIPC2, NMB, ASCL4, MS4A5, GABRE, ALPI, AUNIP, TNIP3, PLA2G10, PNPLA2, C4orf50, PIWIL3, TTK, AVPR1B, POTED, GPR139, SYT14, TICRR, HEPACAM, TSPYL6, BPIFB3, MEPE, PIERCE1, INSYN2B, PALMD, NOTO, POU3F2, NEURL1, ANKRD62, FAM177B, GPR84, DMRTA2, DPEP1, CST5, FAM216B, SULT1C3, FOXB1, ADH1C, KLHL31, CLGN, TF, ADGRD1, SERPINA6, MTFR2, AVPR2, CACNG5, MT3, ADRA1A, TMC2, NRAP, HCN2, KRTAP17-1, OR2L3, FLG2, SLC24A5, AK5, GSDMC, PAGE1, C5orf46, PSRC1, KL, ELANE, ACMSD, TRIM63, LRFN2, ADIPOQ, BCAS4, H4C4, GREP1, ACKR1, GRB14, ASF1B, SCG3, FABP9, OR4B1, CYP2A7, CORO2B, MAPK8IP2, ABCC12, TAAR6, SYN2, DACT2, IL19, OCSTAMP, S100A7A, NPR1, ANGPT4, CCL16, CFAP77, CCNI2, SLC7A3, HOXA7, CD36, TTLL10, NXPH1, SERPINA9, SLN, RDH16, F2RL2, ORC1, BPIFB4, PLA2G4D, PLCZ1, LGALS12, LHX1, LMX1A, MMP12, KLB, SLC4A1, MAP1LC3C, OGDHL, MYOD1, ADAMTS20, DUSP26, FSD1, TMEM179, HOXA6, GPR37L1, CCL1, ASPNAT, ZMAT4, STMND1, MMRN1, PEX5L, PNMA6E, NEFH, AOC3, FRMPD3, RBPMS2, GPRC5A, PLK4, CASQ2, LRRN4CL, DMRTC2, LMOD3, SP8, TRHDE, PRG4, C7orf57, CASQ1, RGS8, MAGEA9, NRSN1, NMRK2, DLGAP5, CACNG2, ADAM18, SLC4A10, KCNH6, CLEC4D, GPR6, NAT16, UTS2B, CIMIP2B, COL10A1, LCTL, S100B, MYL1, PKMYT1, LCE1F, KRTDAP, LRRC3C, MS4A15, CT45A10, KIF1A, SAPCD2, CCNO, NTRK2, GCNT3, H4C16, TMEM151A, F10, FAM13A, CPHXL, TGM4, TECRL, PTH1R, TCF24, PERM1, H4C6, LHX3, BRDT, DLX2, TCEAL6, RIT2, NTF4, MYBPH, ZNF560, SIX3, HLF, KBTBD13, GPR52, SLC22A10, UNC45B, GPX3, MYH6, LDLRAD1, FZD4, BRINP3, CALCB, RNASE10, NEIL3, UGT3A2, CREB3L1, DCDC2C, ITIH5, GPIHBP1, DGAT2, ACTN2, INA, CLDN14, TAFA4, PRSS41, CACNA1H, ABCB5, PAK5, NCAPG, FBXO43

Column: 12967_2025_6908_MOESM3_ESM.xlsx-DEGs_ESCA-Unnamed_2
Genes (1246): PAK3, BARX1, PLIN5, MS4A15, NOX1, PDIA2, GPR19, SYPL2, KLF15, GPR176, HS6ST2, SLC28A2, G6PC2, MAGEA3, IGFALS, PRRT1B, PIWIL1, NPAS4, HMCN2, HOXC6, PLIN4, PRRX2, LHCGR, C1QTNF6, PSCA, NEXN, DLG2, CKB, MELK, HJURP, CACNA1H, CLDN1, ORC6, CUX2, SMIM38, ESRRB, NDC80, ATP4B, TRIM74, DLL3, PRAME, PLCXD3, ZNF280A, HOXD13, GKN1, LDHD, CYP27C1, JPH2, WNT3, PTGES, NEGR1, MDFIC2, CXCL1, PDZRN4, CNTN3, KCNMA1, AGTR1, RYR2, RXRG, GSC, LAMA2, SUCNR1, UMOD, FXYD4, SEC14L5, CYP2C8, HMMR, TRARG1, C19orf81, ADAMTSL3, C8orf88, HRH2, SLC22A31, FOLH1, SAA4, IL17C, RBPJL, SLC47A1, AHSG, PLAU, TROAP, ENAM, PTGER3, SLC16A7, MT1G, CST4, TMEM72, PRR5L, SDS, GPER1, CPA1, CDHR3, KLF9, NRXN1, H2BC13, ELANE, NKX6-1, CNGA3, CTNNA3, CSRP3, XIRP2, HTR1E, FER1L6, LRRC15, CYSTM1, TNFRSF11B, GPR88, SHISA3, DCSTAMP, PRIMA1, ALOX15, TREH, FOXM1, TPO, RIMS4, GPC2, METTL27, ODAM, REEP2, LIPF, CADM2, EME1, ARL9, DDIAS, PM20D1, PTH2R, RORC, STRIP2, CEL, TPX2, CASQ1, CHIA, BLACAT1, GABRA5, HOXD12, PRPH, APOBEC3B, FOXC2, SCNN1G, ATP6V1G2, TFR2, SIRPB1, IGF2BP3, TFPI2, CPED1, MUC16, ZNF114, BHLHA15, BLM, NEXMIF, CEP55, CENPE, TREM1, DTL, ERVV-1, CXCL9, H2AC16, PKHD1L1, SPINK8, MYMX, FUT9, STRA6, CADM3, GRIK3, PRKAR2B, TM4SF19, PIK3C2G, SLC2A2, CCL26, KIT, SYNPO2, VEGFD, MT1F, NPR1, C20orf204, PDK4, LMOD3, GATA3, CNTN5, IGFL2, IL37, CAPZA3, RCAN2, CCDC110, TERT, TREM2, COL7A1, ARL14EPL, MYL4, CDC6, SKA1, CARNS1, INHBE, SLC15A1, SLC60A1, ZNF471, TCEAL2, FRMD1, LMOD2, MAP1LC3C, RUMY2, CDCA5, SOX30, LMOD1, MT1H, SSC5D, RUMY4, MYPN, P2RY14, TRPM3, PBK, CD200R1L, MAGEA11, APOBEC2, APOC1, ANLN, CFHR4, SNX10, FRRS1L, NTRK3, GAD1, FABP3, PTPRN, CENPI, ZNF835, GBP5, XIRP1, SCTR, HOXC10, IQCM, CCL3L3, PGM5, SLITRK3, MUCL1, SRRM4, TGFBR3, TFF2, PRKN, GFRA2, ACSM1, ECT2, FAM110D, CD70, COL4A3, TMC3, PGA4, CALHM6, BHMT2, CXCL17, ASPA, C19orf84, DMD, CKAP2L, NPY, FAM180B, TMT1A, CAPN13, TNFSF11, MT3, SLC28A3, KLHDC7B, ARSI, PTF1A, MAP6, SCN7A, ALX1, NTN4, DEPDC1B, PCP4, CCR8, RNASEH2A, CSF2, DCLK2, FGF5, SGCA, KL, BAMBI, LAMC2, CLEC5A, COL14A1, TMEM100, KIF11, KCNK2, GJB7, CBX7, NPBWR1, SOST, HSPB7, ITGA7, FAM3B, NUP62CL, BHMT, XRCC2, ERBB4, CLIC6, PROK1, APOE, CPB1, XYLT2, INSRR, ATP4A, OTOR, CHRM2, COX6B2, AQP4, PGC, SCN4A, NXPH3, KIF4A, HMGB3, COL10A1, ECRG4, SIX1, FAM135B, PLA2G7, RAB44, SLC5A5, GRIK5, VSTM2A, FHL1, ACADL, GHRL, HPSE2, SORBS2, RNF180, AUNIP, RSPO1, CSAG2, PLA2G2C, H2BC26, ULBP1, CARTPT, LAMP5, WIPF3, SLC25A4, METTL24, B4GALNT2, UGT2B15, INMT, FLG, ADH1B, IL23A, C14orf132, DSPP, HHIP, MYZAP, DNER, SLC7A3, CHRNA1, TNS2, MYO18B, CKAP2, CDK1, KCNJ16, FAM149A, TESMIN, ANKUB1, SPINK13, EGFL6, LHFPL7, CXCL5, RGMB, CMTM5, SCARA5, GABRA3, C5orf34, SGO2, NSG2, H2BC14, SLC8A3, C16orf89, IQCF6, CPA2, ASB4, GPHA2, PGA3, TCEAL5, MSRB3, MYL3, RGS21, HOXB7, CD177, CDC20, AOX1, ANK2, LRRC2, CKMT2, H3-7, FAP, SLC7A9, HPN, C10orf120, ADH1A, PTCHD1, MT4, ANKS1B, SLC2A4, CPXM2, CCNB2, CFC1, OR1J4, C9, ASPM, PRR11, TEDC2, COL5A2, GPR20, DLGAP5, RFX8, MEX3A, LDLRAD2, HSPB9, PPP1R12B, VIPR2, P2RX2, LYPD8, SAA2, ULBP2, RAD51AP1, SOWAHA, PERCC1, ABI3BP, DPF1, CBX2, CMA1, TARM1, CLDN16, KLHDC8A, CSAG1, FOXL2NB, SLCO1B3, MUCL3, PGF, PENK, TMEM47, NKAIN3, MMP20, RELN, MMP12, TNNT1, HAND2, PNPLA7, SYT16, KRT23, MYOC, DRC11, RD3, GINS4, KCNT2, COL19A1, ABCC9, LDB3, AFF3, POLQ, TINAG, TAS2R38, RGS1, TMEM45A, MFAP4, B3GAT1, DNMT3B, GATA5, COL2A1, CCL20, AURKA, MYRIP, MAGEA1, QPCT, MCEMP1, H2BW1, ELFN2, CTRB2, STIL, UNC13C, CST2, GPM6A, ITGA8, DGKD, S100A7, CTRB1, MTBP, NTN1, GNMT, LCN10, MT1E, ADAM33, TMEM229A, GALNT17, MTFR2, HOXC11, CLEC3B, MMP13, SLC9A4, CILP, MYT1L, SPTBN4, E2F7, OSR1, ACER2, C1QTNF7, ICAM5, ME3, IL19, MAGEA4, GDF10, MUSK, RAB9B, RBFOX3, SCN2B, RTL4, ASTN1, CDH19, PLIN1, OR52H1, GYS2, WNT2, SLCO4C1, LRIG1, NXPH4, GNAZ, KCNB1, ADAMTS12, SNAP91, CCDC154, SLIT2, BUB1B, ERVMER34-1, EXO1, POU6F2, TTK, PLP1, FSCN1, ADAMDEC1, KCNA6, SERPINA4, PTGDR2, CA9, DUSP26, ENTREP1, CXCL8, SULT1B1, CTXND1, PHYHD1, RERGL, RIPPLY3, CHRNA7, PSD, PLN, TPSG1, COL1A1, SAA1, CKM, SLC5A7, NKX6-2, HOMER2, C1QTNF12, GRIN3B, LONRF2, GADL1, IL33, RGN, FMO5, PPP1R14A, PTPN5, ANO3, IL11, GRIN2A, TNF, DLX4, CAPN9, TNFRSF18, PKNOX2, RAI2, SERPINA5, SLC4A1, CAB39L, ERO1B, ACSM5, DEFB126, KCNQ1, IFIT1, MOV10L1, VXN, PRDM16, SCUBE2, MMD2, AKR1C4, KCNG3, CT45A1, ZNF536, KCNJ11, IL13RA2, ITGA9, SIGLEC11, KRT9, ADIPOQ, TMEM59L, PCDH10, FAM107A, IL40, HCRTR1, NMUR1, NACAD, CKS1B, C7, NCAPH, ADGRB3, KREMEN2, KRT81, BIRC5, ALDH6A1, FGF19, SSTR1, PDE2A, PTH, CXCL12, CLSPN, RPRM, NEURL3, MEST, CDCA2, SLC35F1, HMGA2, MAP7D2, CCDC150, GALR1, CGNL1, ZPLD1, UPK1A, GTSF1, CENPA, IBSP, MCM10, CASQ2, MYL9, TAFA2, B4GALNT1, TNS1, NME5, ABCA8, HIF3A, FOXL2, GABRQ, SIX3, MYOCD, TG, SH3BGR, FBXO39, PLA2G5, LGI1, DPT, ITIH5, TMEM252, TNS4, H2BC10, CLDN6, LGI4, FCGR3A, C11orf96, ESM1, GALNT16, SCNN1B, MAGEA6, ORC1, ROS1, PNPLA1, PF4V1, HEPHL1, IFI6, ZNF385B, APLP1, NTMT2, MYOM2, ASAH2, GMPR, PDILT, PCDH11Y, CTHRC1, UBE2C, NR4A3, TRIM50, GSTA3, KIF18B, ZDHHC19, ATP6V0D2, DLX5, NPY2R, ELOVL3, CD80, LOC124901449, AKR7A3, VGLL1, EPB42, CCDC160, GPIHBP1, PTGER2, PDE1B, SMYD1, H2BC9, HOXC13, NOX4, ARHGEF25, GPR84, NPTX1, RUMY3, FGF10, REEP1, S100A7A, GNAO1, SLC9A3, PLAC9, GRIA1, HOXC12, MMP1, ADCYAP1, TMEM52B, CLCNKB, ARHGAP36, SIK2, KIF23, MAGEA10, NEIL3, AOC3, RIMS3, ABRA, TOP2A, SYNM, GJB4, NRSN1, FSIP2, PIMREG, ASB5, KIF4B, TFF1, BUB1, CNTD1, CILP2, KCNA7, LIPJ, SPP1, PANX2, CDH13, H2BC8, ACAN, H2AC4, ACSM6, SBSPON, PLCD4, KCNMB1, PGLYRP2, SPOCD1, LY6E, GDF9, SRL, CDC25C, COL22A1, SCGB2A1, SORCS1, DUSP9, TNC, TMEM35A, CFAP251, GNLY, SORBS1, PAEP, HOXD10, AMHR2, LIPG, STC2, CHGA, ABCC8, FOLR1, MMP11, RAP1GAP, TNXB, TGFBI, ADAMTS20, CHD5, CCNB1, ANGPTL3, TICRR, GSTM5, TK1, HSPB6, CXCL11, NWD1, UBE2T, CCKBR, H3C7, ADAMTSL1, TRPC5, GABRE, SLC6A13, ALDOB, CDKN3, PEG3, SMIM11, PRUNE2, WSCD2, CST1, KLK4, EPCIP, ETNPPL, FOXS1, CABYR, RASL12, GPRASP1, GRIP2, MAGEC1, ESRRG, GUCA1C, SULF1, CCN5, MKRN3, MMP9, CCL4L2, ADCY5, KRTAP4-1, NMRK2, APELA, ALKAL2, PPP1R1A, PRKAA2, VSIG1, PSG9, ADAM12, OGN, CNN1, GSC2, ERFE, UCN2, CSAG3, PGA5, MTURN, TBX15, SMPX, LIMS2, LAMP3, RAD54L, FMO1, RBP1, PCLAF, CTLA4, ADGRG2, CHIT1, AKAP12, SULT1C2, CALY, DPP6, HCN1, TNNI3, MYOM1, OTX2, IL12RB2, LEPR, KIF18A, IRAG1, DCAF12L1, TMOD1, LCE1E, GOLGA8T, MT1A, IGFBP1, MESP2, FBP2, TWIST1, LYVE1, FAT3, FRMPD4, CDC45, ZNF695, PTTG1, SLC7A14, INHBA, MYH13, CFD, COL11A1, H4C2, PDE1C, SALL4, CNTN2, ACTBL2, TCHH, BIRC7, MFAP2, GNAL, BCL2A1, SIDT2, KCNJ13, MAT1A, ADAMTS8, PDZD4, MICU3, PODNL1, NT5C1A, TPM2, SLC13A5, ISM2, GCNT4, PRRG3, CPNE6, VTN, MYBPC3, MASP1, TKTL1, LCN6, DUSP19, PPBP, AURKB, SEC14L6, ANGPT2, TMEM132C, DACT3, TMCO5A, FXYD1, DMP1, CBLIF, CENPF, KIF2C, DOC2A, CCNE1, RAD51, FBXO43, TMEM26, MME, RFC4, MMP8, FILIP1, GPR50, ACKR1, GPRC5C, H1-1, PCSK9, MMP7, KIF14, ABCA9, CIP2A, SMOC2, HEY1, PHYHIP, C3orf18, HLF, H2AC8, SFRP4, TDRD5, AVPR1B, C14orf180, SHCBP1, FZD2, SHOX2, FLNC, AZGP1, XKR4, DIXDC1, H3C11, DDI1, KCNS1, MELTF, MMP10, H2AC14, KRT17, H1-5, VSIG2, ANGPTL7, CHRNA3, ERCC6L, DES, KIF19, SLIT3, PHOX2B, RGS11, TNIP3, CTSG, LRIT1, RUMY1, ELAPOR1, NCAM1, MROH2A, PIRT, KCNA5, SV2C, ARPP21, PAGE2B, KRTAP3-2, VILL, ABCA13, PTGFR, NECAB1, RNASE10, LRRC52, FMOD, ADGRD1, CENPW, CHAD, OLR1, H1-4, GLP2R, MT1M, EN1, TACR2, H2BC3, AQP9, KIAA1549L, KCNG4, IGFL3, CLCNKA, FBXL13, ITIH3, SLC26A7, RTL3, GDAP1L1, SP8, TCHHL1, LIM2, CHST1, SEZ6L, HS6ST3, GLDC, ODAPH, CCNA1, C16orf96, STUM, ICOS, NDST3, HAS1, ATP1B2, CDH3, COCH, PLCZ1, SYCN, ZBTB16, GKN2, PRELP, DMBX1, KCNA2, OR8G1, ANGPTL1, ADCYAP1R1, ARHGDIG, PRR20G, GJA3, RPL39L, DPP10, PAIP2B, FAIM2, CKS2, HIPK4, WDHD1, PSAPL1, HROB, RPS6KA6, PBLD, PSG5, LRRN4CL, SLC9A2, ADRA1A, TMED6, ACTL8, NRXN3, PKMYT1, GPR17, SKA3, MYH2, MEDAG, PPP1R3C, SPEG, ACACB, AMTN, RBP2, KIF20A, SPHKAP, KIAA0408, DLX6, ACTN2, H3C2, PACSIN1, ITIH6, NEK2, GRIA4, MAGEB6, PTPRN2, CTAGE15, PTGIS, CAGE1, RSAD2, C1QL4, RANBP3L, GUCA2B, NPFFR1, DEPDC1, AKAIN1, CNGB1, SLC1A2, COL3A1, LIFR, MEPE, ACTG2, SYNC, AKR1C8, SYT14, UTS2, CYFIP2, HOXC9, CCL3, FGL2, GABRD, STMN2, SLC26A9, NKD2, CD300LG, PTHLH, EVA1A, FSHR, AIM2, CEP19, IDO1, MMRN1, IP6K3, KLHL41, PYGM, MRGPRF, GBGT1, AMDHD1, OLFM2, IL20, LAMA1, G0S2, ATP1A2, TRIM73, MYLK, HPGD, CFAP74, SNAI2, TDO2, GREM2, C12orf56, MUC6, KCNE2, KCNK3, CCDC73, PDGFD, ADHFE1, FNDC5, C6, CXCL6, HOXD9, FFAR2, RBPMS2, NUF2, CCBE1, TSHB, PNLIP, KYNU, MMP3, CHRDL1, PALM3, TAGLN, SCN11A, MICB, TFRC, SCUBE1, RDM1, MAPT, CREG2, FOXB1, GINS1, SYNE1, IL24, ATOH8, SH3GL2, MAD2L1, NCAPG, PODN, PRSS1, IL1B, GDF7, TBX4, LHX2, TMEM270, KANK2, HDC, PMP2, OPRM1, ASB11, MYH11, ISG15, MAMDC2, CXCL10, GLYATL1, PLA2G1B, ZNF728, C5orf46, CELA2A, CALCR, RNASE2, STON1-GTF2A1L, CATSPER4, C13orf46, SAGE1, TRIP13, RSPO2, FANCB, CLEC7A, PI16, CBY2, GPT2, AR, DAAM2, GFRA1, VIP, NBPF12, TYMP, GPR155, EPHA5, MAS1L, WSCD1, HOXC8, PEBP4, CDH2, GFY, TTLL7, SCO2, GNG7, CCKAR, KCTD8, ASB2, GNGT1, PCDH9, DGKB, CCDC69, TMEM244, CNKSR2, PTH1R, CFAP46, WDR72, ATP2B3, ARL5C, ANGPTL5, REP15, SLCO1B1, PROCA1, MAGEA9, ASXL3, SMKR1, CRISPLD2, CACNA2D2
